Paper: PMC8419423
Source: Rummagene, which extracts columns of genes from supplementary tables. Genes are given as human symbols even where the study used another organism, and not in the table's order.

Column: fmicb-12-715709.nxml--Unnamed_0
Genes (5): CFTR, CP, DMPK, NRG1, OCA2
